Source: Rummagene, which extracts columns of genes from supplementary tables. Genes are given as human symbols even where the study used another organism, and not in the table's order.

Genes (6): BAG6, C6orf47, CLIC1, GPANK1, MSH5, WHR1
Column: peerj-05-3380-s008.xlsx-Sheet1-Raw_data_S2_Longitudinal_migration_character; peerj-05-3380-s009.xlsx-Sheet1-Raw_data_S3_Variables_for_between-individual_test_in_migration_timing_and_route; peerj-05-3380-s007.xlsx-Sheet1-Raw_data_S1_Migration_details_on_timing_stopovers_and_seasonal_dispersals
Caption: Longitudinal migration characterRed texts indicate incomplete wintering data which were not included in the analysis  Click here for additional data file

Genes (7): BAG6, C6orf47, CLIC1, GPANK1, MSH5, PRB3, WHR1
Column: peerj-05-3380-s003.docx-0-Individuals
Caption: number of locations per day per individual was 1.7 ± 0.7 (n = 9, **Table S3**)  Performance of satellite transmitters for Relict Gulls breeding at Hongjian Nur in 2007, 2008 and 2010  Click here for additional data file

Paper: PMC5446770
